Paper: PMC11814191 (part 4 of 4)
Source: Rummagene, which extracts columns of genes from supplementary tables. Genes are given as human symbols even where the study used another organism, and not in the table's order.

Column: 41467_2025_56821_MOESM3_ESM.xlsx-Supplementary_Data_8-Unnamed_22
Genes (2462): COL18A1, CARMIL3, PDLIM5, MILR1, PRKG1, DPYS, ZNRF2, GNMT, MFAP3L, GBP5, DGKB, EPSTI1, SEC61G, MYO15B, GPR26, SORBS2, CCL2, CAV1, ENTREP1, DPY19L3, CXCL8, CYBB, LHFPL6, CSH1, ANKRD30BL, DOCK2, SLC38A3, STAT5B, BRIP1, CCDC15, KCTD12, QSOX2, PLSCR2, UBASH3B, DTL, KIF26B, TEX26, CD38, LHX3, DUSP4, C4orf50, CMTM8, RGS10, CALCB, MAFB, CTLA4, SYNE2, RRM2, KCNJ6, CYP26B1, ABHD5, SCN1B, POTEH, ABCB1, LYZ, UGT8, PELI2, EMP1, BCL11B, CHRDL1, CAPG, LRRCC1, USP13, ELMO1, TMEM154, ARHGDIB, SERPINA6, ALK, NEFH, CDH13, MFHAS1, EYA2, LY75, UBE2QL1, SYK, PRSS12, FLNC, LRRN1, RENBP, HLA-DPA1, TMEM200C, ASF1B, THY1, PTPRU, BCL7A, ADAMTS2, CHRNB4, PPP1R3A, UAP1L1, RYR3, COPZ2, FBN2, GIMAP2, RASSF9, THSD7A, RGS7, NEUROD1, TSKU, CORO1A, CDH20, PTGFR, C1QTNF1, ATP6V1C2, WIF1, NCF4, CRISPLD2, NRXN3, FAS, TEX14, RAB34, IGF2, DOC2B, NFAM1, ARHGEF38, GDPD5, MSN, CD8A, TEKT1, SLA, LRRTM1, MAEL, RASAL3, MYO3A, SAMD9, REEP1, NKAIN1, PYHIN1, LTB, NPTX1, MAGEC2, TRIM6, FMOD, ADAM8, IFNG, PTGER3, CASZ1, LOC102724023, RUNX1, SLC1A5, CP, TTC6, CD2, PTTG1, PILRA, TM4SF1, CAV2, ITPRIPL2, AFAP1L1, GABRB1, CHST15, CYP2C9, ERG, CD36, SYT17, H2BC26, TRIM16, CXCL2, TNFSF15, GPR50, ANKRD9, IL4I1, ZP1, CCNO, TP53, SLC30A8, CREB3L1, SEMA3F, LAMA3, CD53, EFHC2, FAM43A, FGF10, FMO3, APOBEC3C, AGMO, PPP1R18, PIERCE2, SEZ6, VWA3B, GINS3, RBM38, MFAP4, HNMT, BGN, SNTB1, PCDH11X, POLR3D, CSDC2, ABCA1, GLDC, IFIT3, WIPF1, ASPM, UHRF1, CCDC141, CTSW, USP31, DEPP1, RTN4RL2, GPCPD1, CD3E, DIABLO, TEAD2, MSTN, FERMT3, KRT8, LGALSL, SH2D3A, LIPG, SNTG2, PRR15, ARHGAP4, ZNF536, SCIMP, RPS6KA1, NCF1, SAA2-SAA4, PXDC1, TRIM5, RANBP17, BACE2, MDFIC, THG1L, THBS2, KIF19, BANK1, LCK, GDF9, SLC2A1, SLC6A8, DPP4, WNT9A, SLC22A3, ALDOC, CD40, MANSC4, CFAP91, APOL4, NUPR1, EVL, SCIN, HTR1F, ISG15, NT5M, PTCHD1, RPRM, PREX2, TFAP2C, ZFHX3, PALM2AKAP2, BTBD16, FBLN7, CNGA3, PTPRT, VAMP8, CXCR6, CXCR4, EDNRA, SORCS3, SERINC2, CAMK4, SELPLG, TRPC3, LOX, CHRNA7, MYH15, NIPAL2, LMO1, ERCC5, S100A4, COL4A5, CDKN1A, SHISA7, SMTNL2, SLC16A7, SLC39A11, KLRC1, TREM1, TACC3, IER5, TFPI, SOD3, ARID3A, CST7, HS6ST3, PKIB, KCND2, NFATC1, STC2, TCF7L2, SH2D6, TLR4, SLC37A2, PTPRR, LAIR2, ABCA12, RCSD1, NXPH1, RGS18, LPCAT2, RAB33A, TIGIT, KCTD16, IRAG2, TMC6, KLHL13, CCL4L2, KNOP1, ZNF217, PCP4L1, AREG, ELL2, ANKRD23, KITLG, GMIP, SP110, INSYN2A, JAG1, ADAMTS14, SIK1, CASP7, DTHD1, KANK4, NDNF, ZNF469, LILRB3, GLIS3, GHRHR, CSF1, HIPK2, NAIP, SPARC, PHEX, DOCK4, HTR2A, PTGER4, ADGRF5, ASMT, ITGA6, IKBIP, PMP22, GRIN2C, ASS1, SLC2A5, RHOU, IKBKE, PIEZO1, CCN1, GSDME, PAH, GBP2, FNTB, PRRG3, NBPF14, CYTH3, NLRP3, SOX14, PRR15L, TAP1, MYH6, SLC37A3, CCL3L3, TLE3, TXNIP, ADSS1, KCNQ5, RELL1, CDCA7L, POR, PSG1, SIGLEC1, ADCY9, TNFAIP3, MXD4, ESR2, MT-ND2, STAT5A, B3GNT5, MXRA5, KAZALD1, ZNF215, ITGAM, CEMIP2, CLEC2B, CDKN2A, FRMD4A, IRGM, LILRB5, SHISA9, LURAP1L, SCN5A, DPP10, COL1A1, HECW1, EFCC1, CCL3, MYO10, LIMD2, FOSL2, KCNB2, CSF2RB, NCALD, ZNF728, RNF166, MMP14, C1QA, LMAN2, ALDH1A3, TAFA1, ERAP2, FREM1, SHMT2, INSC, CLEC12A, APOL6, ARHGAP25, PMAIP1, PRKD3, RPP25, NXN, CD180, TLN2, COL23A1, FCER1G, EVI2A, CACNA1B, CD93, PAG1, KLRF1, RIPOR2, SRGN, NLRC5, IL18, ZNF563, DDX60L, WDR86, ID4, SKAP2, MAP2K2, TLCD1, HDAC4, GFPT2, ZEB2, LITAF, EDEM2, HS3ST3B1, KLHL31, C2CD4A, EMB, TMEM106A, PLIN2, METTL18, IL17RB, MED11, TBX15, NPL, IRF7, EMILIN1, SEL1L3, CMTM7, NBL1, SLIT2, C8orf34, NEK6, ZIC1, RFTN1, TNFRSF1B, SMTN, RCN1, RTN4R, RALGDS, P2RY10, CEP19, SLC35D4, ADCY7, PLAU, CXCL12, MEOX2, MPZL2, CPNE4, ANKRD33, AP5Z1, TSHZ3, CAPN3, CNTN2, INPP5D, PRDM8, SLC13A3, ZDHHC14, FOLR2, MYH11, NEFL, PRSS23, TNFRSF10D, FCGR2A, CCN3, C16orf89, ACSS3, POU3F2, UGT3A2, SLC16A3, EIF2S3B, CCL4, PIK3R5, OLFM1, PARPBP, PPP1R3B, LAPTM4B, LAMP3, GRIK3, VSTM2A, GIMAP6, BTK, EDA2R, PLBD1, PNPLA7, CKAP2L, TRIM22, SLA2, NKAIN2, YBX3, SLCO3A1, ABCA8, GAB3, CSF1R, MMP9, CLMP, TAF4B, OSMR, BRINP1, FAR2, S100A16, CD28, RAP1GDS1, BMP1, MTCL1, RFX4, TFEC, FZD1, GALNT16, SDCBP2, JAM2, BFSP1, RGCC, OR7A5, IGFBP4, CYP2J2, AUTS2, PCK1, AVPR1B, NEB, IL2RA, LLGL2, SLC16A12, F13A1, FABP6, RASGRP1, TMEM233, SUSD4, CHRM3, ZHX2, DISC1, MECOM, GPSM3, ECEL1, PPEF1, FKBP10, LMX1A, TNFRSF9, NRP2, STAB1, FAM24B, CELF4, TWIST2, PUDP, ALDH3B1, ANGPT2, TRABD2B, CNR1, SCML4, CPVL, TCIRG1, PKD1, MYO9B, FAM135B, SLC6A3, SLC7A2, COL4A4, APCDD1L, LILRB2, ODAD2, NCOR2, CENPU, ALKAL2, KCNE1, CIITA, INSYN1, CLVS2, MUC15, SLC35F3, UNC5B, RHOH, APOC1, LTF, PIK3R1, DUSP2, MET, ZC3H12D, PAX5, MOB3B, IMPA2, CD82, RTP4, SLC38A5, CREM, TCHH, FAM78A, PTPRB, CTSE, GIPC1, ZC3H12A, PKHD1L1, HRK, ATP11A, CNTNAP3B, NID2, C11orf24, COCH, GLI3, PRDM1, PRKN, CARD16, HM13, CLIC5, PGCKA1, SH3BP2, SH3RF3, HEY2, ADAMTS18, L3MBTL4, KCNK6, RAB42, TLL1, RAB19, ANGPTL2, ODAPH, PTPN7, VGLL1, FANCI, POPDC1, ITGA8, ENO3, TMEM44, RNASE6, PCDH10, NID1, CCR5, SMAGP, ESRP1, PHACTR2, SEMA3B, GPR158, TACC2, ALPK1, ZNF831, F2R, KIFC1, GULP1, C5orf58, MN1, ANKRD44, DLX2, TMC8, MCOLN2, TULP2, ECM1, PIK3R6, TSLIG3A, SLCO2B1, CFAP57, PPARGC1A, H2AC13, LRRC17, CNTFR, FRMPD3, P2RY8, PELI1, CACNA1G, PCDHB16, IRAK3, FGF19, CNTN5, EFEMP1, CALD1, STYK1, CISH, KNL1, PTP4A1, MBLAC1, MRC2, PXDN, SLC44A5, CECR2, DMRTA2, TNFRSF10A, NPY, SLAMF7, ABCG2, MMP19, SARDH, SLC12A2, CAMK1D, NCF2, PSRC1, SHOX2, SELENOP, BACH2, GTF3A, CSH2, LAYN, AMOTL2, PSG5, GCNT2, CD177, PCDH17, FREM2, VANGL1, HERC5, SLC44A3, CD200R1, FAM167A, STC1, NEK10, PRL, APOL1, SOX3, ACTMAP, FST, ANKFN1, SPESP1, SAA2, AK5, ASB5, NHLRC1, EFCAB10, LAPTM5, NELL1, GRAMD2B, CTXND1, RASSF6, ENPP1, SYT13, OLFML2B, IQGAP2, PCDHGA11, PCDHGB1, BET1, ADAMTS15, TEAD3, KCNN2, COL13A1, PMM2, ANGPTL7, TTC39B, RCAN1, KLF4, YAP1, ZNF501, ABCC9, COMMD8, CMKLR1, MGAT1, TNFRSF11A, SPDYE6, COL4A2, SLC16A6, CDK6, GXYLT2, BCHE, ZAP70, HS3ST1, SLCO5A1, KLF6, TDRD6, PTCHD4, ZDHHC11B, PCDHGA12, H2AC25, MCTP1, ADGRE2, ADAMDEC1, LGSN, MREG, CD86, NOX4, IGFBP2, ZC3HAV1L, NOS1, BEND4, LOXL2, VCAM1, LHFPL2, ID3, DLC1, SLC7A5, NABP1, PPFIBP2, DLK1, PLEKHA4, PCSK6, DLL3, ARRDC3, PDGFRL, SOX7, NUDT18, INF2, KCNT2, SERINC5, NUP210L, ZNF331, SCARA5, NR2F2, BIRC3, ADM2, SOX9, PAMR1, TEK, SPRY1, IGF2BP3, CCDC71L, PTPRG, IGFL4, SRPX, POTEM, APMAP, CYP4F3, DMRT2, EEF1AKMT4, CCDC192, CD69, PLAGL1, RPL39, H1-5, GALNT5, LIN7A, MS4A4A, IFITM3, GPNMB, HCST, TLR2, FGD2, HAS2, CRTAC1, TMEM255B, AKR1B10, SLC14A2, WARS1, GPR176, CD37, TGFBI, COL4A3, CATSPERB, ISL1, PCDHGA1, ADAM12, RGS5, FGF1, HK2, PZP, FIGN, LIMD1, NFIX, TSPAN18, DPEP1, ROBO2, CD247, PGF, GDF15, DIAPH3, GLB1L3, BRCA1, ARHGAP9, ETV1, GPR174, NDUFAF2, ABTB2, ICOSLG, RAB17, WBP1L, LRCH1, COL7A1, NLRP1, CCRL2, FGR, RAB31, ASCL1, CLEC2D, CEACAM1, SEPTIN6, NRG3, OLFML3, SH3PXD2A, RELN, COL3A1, FOXC1, NMU, NNAT, MTUS2, KYNU, LUZP2, MPEG1, COL1A2, KCNE4, MME, POTEF, MYOF, PTPN5, DOCK11, SERTM2, TIMM9, TNFRSF14, LRR1, IL1RN, PLSCR1, FAM174B, PYCR1, TNS4, ABCA6, ZBTB16, DSCAM, DGLUCY, TBX19, MPP7, GPC3, SULF2, INHBA, CACNG4, ANGPTL1, SGO2, PRR5-ARHGAP8, RHBDF2, MAB21L2, LEF1, BUB1, GALNT17, GABRQ, PROCR, CRISPLD1, IL4R, HLA-F, FCGR2B, GRM7, CYTIP, EZR, NKD2, IL17RA, NOTCH1, ADGRE5, KCNK2, POMC, BMP2, PCOLCE, ALPK2, ZBED8, ESPN, SPMIP7, LY96, PIK3CD, CYBRD1, GPR132, CPNE2, PRRX1, LCP2, CALN1, MNDA, CD163, TMEM98, BCL2A1, XK, GPR149, CEBPB, ADRA1A, GAS6, CDH17, B3GLCT, GLT8D2, CENPP, HLA-DQA2, ACP5, INHBE, AFAP1L2, TCF3, GRIN2A, CGAS, COL9A2, DCDC2C, MKX, SLC46A3, IL21R, FGF18, MS4A14, LDLRAD3, AGR3, CEL, GABRA4, NPFFR2, SLFN11, DLEC1, DENND1C, SMPD3, PARVG, UNC93B1, CEACAM16, GABRD, RGS6, GYG1, HGF, CCR7, F3, DMRTA1, PDGFRB, EYA4, KCNH5, DAB2, CDH4, IL1RAP, APOL2, BCL2, LILRB1, RCC1, LBH, TWIST1, DUSP22, SERPINA1, IL32, ATP11C, TFEB, GRHL2, SDR42E2, TC2N, CGNL1, FGF9, RBFOX3, LAT2, TFPI2, PCDHA3, UST, CDH23, MERTK, GAREM2, DOK5, CYTH4, MYOM2, ZBP1, KLRD1, WDR93, TRPC5, DNAH17, ARHGAP11A, IGFBP3, TXK, TIPE1, CAVIN1, LMO2, HS3ST2, TMEM71, FFAR4, CAT, TBC1D2, CDC42EP4, GZMK, SPN, MACC1, SMC4, GMFG, RPS6KA2, TSHB, TGM2, BLNK, PDGFRA, AZGP1, MTHFD2, GRIN2D, ASIC2, CLEC4F, LCP1, PIK3CG, COL8A1, FAM163A, CLCN7, MSR1, PKHD1, ROBO3, POSTN, SLC28A3, DRAM1, TIAM1, NBPF10, TMPRSS15, PCDHB9, TOX3, WNT4, WEE1, HLA-G, PLA2G7, TMEM163, CHSY3, C13orf46, PLEKHG2, NPAS2, LVRN, IRF4, MRPL15, ZCCHC24, C1QTNF6, OTULIN, TMTC4, PGM5, C5orf34, USH2A, PLCH2, NDST4, SLC1A1, SP140, DUSP23, AHNAK2, PCSK1, PDE1A, HHEX, LRRC2, HLA-DPB1, RASA3, TPCN1, DCLK3, KCTD1, GBP3, RSKR, RNF187, PTX3, DOK2, METRNL, LAMB1, SYNJ2, PKNOX2, TRPA1, PIK3IP1, VSIG4, BID, ENG, PAPSS2, RNASE1, ANPEP, SH3RF2, ARSJ, MLIP, CRIM1, COXFA4L2, TFCP2L1, ATP2A3, HTR2C, RAP2B, H3C12, CASS4, GIMAP7, DAPK2, SAMD11, SSTR1, IRAG1, ZNF878, CUX2, PLAT, CFAP251, HS3ST4, CLXN, PDE4A, CASP8, ADGRL4, SORCS2, SLC1A2, SLC47A1, GIMAP8, IGSF21, ITGB2, RUNX2, MARCHF1, TDRD5, TLR5, ADAMTS17, PCDHB4, FMO1, PIP5K1B, NTSR1, GPR68, RGS8, MDGA2, SLC35A2, LTBP1, BEST3, PRR5L, SMOC2, CABYR, MKI67, NKAPL, AFF2, PLEKHD1, RXRA, ADH1B, AFMID, TMEM119, PLPP7, FPR1, IRS4, PHACTR1, CD79B, PACC1, ANXA2R, EAF2, SPAG5, SGMS2, PGM2, GAL, LRIF1, RBBP8, H6PD, FABP3, ANKRD24, MARVELD1, ASAP1, IRAK1, THBS1, VSIG1, H2BC14, ISLR, ARX, HIP1R, PMFBP1, NAGLU, FGL2, HCAR2, CDKN3, PLS3, SLFN12L, KLHL35, PLXND1, TKTL1, CD99, CDCA2, KCNAB2, SPCS3, PON3, CHN2, HAL, SLAMF6, TGIF1, SEMA3E, TIPE3, CD84, DYSF, CDC42SE2, TMEM132B, HENMT1, ELF3, LRRC32, BCL3, KCNMB4, CMTM3, PRICKLE3, CYSLTR1, LY9, ZWILCH, OSR1, H4C6, KMO, DACH2, AHR, STK17B, YPEL4, KIT, SERTM1, BNC2, TLR7, RILP, QKI, ARHGAP31, GAD1, HLA-DMA, ONECUT2, TDP1, SLC15A3, CBX8, HLA-DRB5, OXNAD1, ZNF521, CCL5, STAT4, COL26A1, TYR, RHOB, WSCD1, PDLIM4, ARHGAP28, HMCN1, KCNS3, CD3D, SLC36A1, CD300A, SASH3, BDKRB2, ACSS1, PALLD, RET, NOTCH3, SCNN1B, CPNE6, VEGFD, DDX39A, FOXM1, RGMA, ARHGAP15, CRACR2A, LAMA5, PTGER2, STING1, HUNK, RDH10, ZNF101, GH1, S100A6, SLCO2A1, NOTCH2, CDKN2C, KLRG1, PTPN14, CAVIN2, TMEM45A, GMPPB, XKRX, NFATC2, SPI1, CCNJL, ARRDC2, SDK1, MEIS1, CHRNA3, HTATSF1, FAM162B, MRLN, ICAM1, TIMP4, GLIPR2, PMEPA1, HCLS1, TMEM140, PCDHGA7, SELL, COL17A1, GSDMD, PLSCR4, EPB41L4A, FOXK1, ICAM2, FRMD6, RAB3A, CA8, HLA-DMB, AADAT, ACSL5, NLGN4X, HLX, PPIC, NPR3, EDN3, NFKBIA, KCNJ2, RAPGEF3, NEUROD2, MYH7B, ZNF750, LRRC63, NCAPG, PYGL, ARHGAP36, SOCS1, ETS2, FAM20C, FXYD5, TAMALIN, SAA1, PLA2R1, BTN3A2, CCDC85A, CRYBG3, MT-ND1, RMI2, F5, MS4A7, TNFAIP2, OSBPL1A, HES1, F13B, KCNK12, SLIT1, PRG4, DSC2, FRMD3, SH3KBP1, MLKL, KCNIP4, COL12A1, JAML, GPRC5C, LPXN, NTM, UACA, LATS2, ALDH1L2, CD96, FES, SH2D2A, C1QB, ADAM19, ADRB2, ANGPT1, SLFN5, HLA-DQA1, CSMD1, PHACTR3, PCDHB1, ARHGAP27, RGS16, LAMA4, ID1, TAFA4, COL27A1, SMPDL3B, TTYH3, STAT3, ZWINT, GRID1, BICC1, TMEM158, CCDC88B, TLR1, PSG8, ITGB7, CCDC85C, SHROOM4, NLRC4, FYB2, EPYC, IFNGR2, AMOTL1, LNP1, ABCA9, GRIK1, MYD88, BST2, SRM, SHE, ASB4, CARD6, CLEC7A, ARL4D, ST3GAL6, ULBP1, PLEK, EVC2, CMIP, CLIC6, MYO1F, ENOSF1, DRGX, HPSE, PHYHIP, SPATA9, PHLDA2, FGF13, BMAL2, PROZ, SEMA3C, COL28A1, RRAS, OLFM2, IER3, P2RY14, TPX2, RASGRP3, BBOX1, MAMLD1, VAV2, FAT1, C1QC, EMP2, MB, IL7R, CD109, LANCL1, NOS2, TMA16, FBLN1, KCNJ8, CD300E, PDE11A, PRR5, GHR, IKZF3, ELF4, ENPP6, CA14, TYRP1, MS4A6A, TBXAS1, P2RY1, CASP10, SSX5, ALDH2, MX2, SEMA5A, PIGW, ARHGAP6, ARHGAP10, GBP4, CD58, MAP3K19, XKR9, MMP2, PLXNA4, SHISA3, PPFIA4, UTRN, CCL20, ACER2, NMI, PLPPR5, COL24A1, GIMAP4, MPV17L2, DOCK10, FYB1, TNNT3, KLF2, PLPP3, GASK1B, PPM1E, ANXA2, SLC6A16, TNFAIP8, CENPK, CD6, FHIT, HTRA1, KCNK15, MRM1, GPC5, TYROBP, RGS1, COL4A1, PBK, AGXT2, ITGA7, PPP2R5A, IGF1, RAB29, MATN2, LDLRAP1, EBI3, PANX2, C9, FMO4, CCBE1, GRM4, SPACA1, TMEM176A, HERC6, LSP1, PSMB9, BATF, CFH, TNFSF10, SEC24D, CDHR5, ZFP36L2, C1S, RUBCNL, ST18, SDR16C5, NFKB2, OTULINL, NNMT, GPR65, TRAF3IP3, SLC38A4, TBC1D30, SORL1, ADAMTSL4, OSTF1, MYO16, GNAS, EVI2B, CHEK2, VAV3, NANS, LGALS9, FAM184B, GPRIN3, ATF3, SETD7, WDR5B, CASP1, ANLN, POU1F1, ARSG, HAVCR2, MAML3, IL36R, APOE, HTR5A, IER5L, THBD, KRT18, SOCS3, COLEC12, ARHGEF1, SRGAP2, IFI30, TTN, EIF4A1, S1PR1, ATG9B, SLC43A1, NEDD4, CNTNAP2, SOSTDC1, HILPDA, HPSE2, CD207, DGKH, CMBL, ARMC12, CD80, KCNIP3, PMM1, ERN1, RAB7B, CDH22, CABLES1, ASIC3, IRX3, NACC2, CCDC110, GJA1, REEP4, FAM110C, NXT2, ADAMTS1, SH2D1A, TGFB2, BMPR1B, COL5A3, IGSF1, PLK2, TNF, PRTFDC1, LTBR, IFI44L, VIM, SULT1C2, CD14, CCDC144A, KCNK1, BBC3, PRSS51, CHURC1-FNTB, IFITM1, BCR, LZTS1, CHRNA5, RASD1, PFKFB3, RAB37, DDO, GALR1, TUBB6, KIF15, CDH7, FGF14, EPHA4, IL1R2, GPX7, UNC5C, CDC6, TMEM132D, MYBL1, IL1RAPL1, LRGUK, SMOX, FBXO32, SLAMF1, CAPSL, FMN1, LPAR1, PECAM1, GPR139, IL1B, GNA15, FLT1, ZNF587, ESM1, ROPN1L, USP53, ADH1C, PCSK5, TRIM36, NWD2, KCNQ3, PRPH2, ATP8B4, RBP4, CYBA, SLC15A2, PKP2, PATL2, TSHR, ONECUT1, LINGO2, KCNJ3, OPCML, TRABD2A, GADD45G, CARD11, RARB, TMSB10, PROM1, CCDC88C, TDRD9, SP100, NES, AKR1C3, HIF3A, PRSS56, BRI3, SDK2, MCUB, XKR3, NAA11, CERK, RNF212, TNFSF9, NTS, LPAR6, DNAH11, KAZN, APBA2, PDCD1, NRN1, RSPO3, WDFY4, RPGR, CHST9, BMPER, PSG4, SNAI2, NWD1, CGREF1, CACNA2D2, GRIA4, CEBPD, TAFA2, TSC22D3, TRPC6, CDH26, HOPX, SACK1D, PCDHA4, SNAI1, CD5, ENTREP2, REC8, ARHGEF28, ITGA5, ECM2, VWF, AIF1, PTAFR, IL23A, BDNF, NCR3LG1, ADGRL2, STAT6, NMRK1, EBF1, PTPN22, GRIN3A, FCMR, PLCXD3, PCDHGA8, SLC2A12, USH1C, FLVCR2, NXF3, NDST3, CELF2, PAPPA2, LAIR1, ANTXR2, NFKBIZ, ADGRG2, OTOS, C12orf42, RPS2, AGAP1, KLHL1, IFI16, GALNT6, SAMSN1, TMEM39A, CSHL1, VAV1, FSTL1, PSG9, NOS3, SLC1A3, SPP1, TNFRSF10B, IL10RA, ENTPD3, PRLR, RCN2, LIN28B, PTPRE, ALDOB, MTUS1, VMP1, CROCC2, CRACDL, ARPP21, H2BC17, PI4K2B, CDH11, STX11, TMEM120B, FN1, ZNF716, GPX8, TAC1, ZNF367, TGIF2, ADAMTSL3, SAMD9L, ABRACL, TP53INP1, NHS, GBP1, KLRB1, NEUROD4, SORCS1, BEGAIN, GRAP2, PSTPIP1, HSPA12B, RPH3AL, IL6, IL18R1, SLC8B1, ETV4, HS6ST2, CLGN, SHISA2, HVCN1, PIEZO2, CYRIA, ATP8B1, SIPA1L2, CD24, NALF1, CD300LB, CFAP58, CRH, CCN2, BCL11A, RTL1, ZSCAN21, ANKRD33B, HTR4, WDR81, DCBLD1, PPP1R16B, PLD4, TRPM4, NAV2, RUNX3, HMOX1, PRKG2, RGS20, COL6A2, IL1A, ZNF608, CHRFAM7A, ZNF98, SASH1, TLR6, CCN4, ATP10B, PRAG1, S1PR3, UBE2E2, PSG6, RIPOR3, EZH2, TMEM47, ZNF727, CRTAM, LOC102724594, CPXM1, ADH1A, MAP3K5, MYOZ2, ALDH1L1, RBFOX1, TNFAIP6, TTC39C, SALL1, ADGRD1, TNR, ABI3, MCM6, SBNO2, PRKCH, TMEM74, POPDC2, TNC, KIRREL2, PARP15, RIT2, DUSP6, KCTD8, INSR, ANXA1, RTN4RL1, ADGRG6, MELK, NRROS, LTBP2, OXGR1, IL15RA, APOBR, ADA, LUM, ADM, GZMB, COL5A1, MDFI, IL2RB, CTNND2, PTGIS, PPP1R3D, CXCL3, RFLNB, ADA2, TRPM6, SP140L, APBB1IP, RAC2, SST, OSR2, CALCA, COL19A1, OR7C1, PDK4, SCARA3, ITM2A, IRF8, CLDN23, P2RX7, EIF4EBP1, TNIP3, RNF112, ACTN2, APOL3, PLEKHB1, C2CD4B, COL6A6, WWTR1, LRRK1, GPR12, MYO1B, CLSPN, GNG11, MOXD1, PPP1R14B, RNF144B, VWA3A, CSF3R, TSPAN12, AKAP12, ITPR3, TRIM7, MOCOS, RGS19, NOD1, LY86, SCUBE1, TGFBR3, RAMP3, DKK3, ZFP36L1, FLI1, ITK, LRMDA, SLIT3, LRP5, PLCL2, BIN2, KCNA1, BIRC5, RBPMS2, EHBP1L1, ARHGAP29, REST, SLC35B4, ICAM5, AKAP3, LGALS3, RPS19, SLC6A15, PTPRQ, ADAM28, XDH, BTN3A3, GNGT1, XIRP2, SLC17A9, NHSL1, THEMIS2, EVC, ACKR3, TESPA1, CETP, TRIM39, CD209, FKBP11, HRH2, APLF, ZDHHC11, KHDRBS2, MARCHF11, ZNF300, SGCZ, IFITM2, CALB1, SPATA18, TRIP13, ANXA5, TAGAP, CNTNAP5, GPR63, SEMA3A, ATAD2, RASL10B, FOXF1, APOD, LILRB4, DOK3, HCK, GBX2, DAPP1, GHSR, PLVAP, IFI27, DHRS3, C6orf141, SIPA1L3, FOXO1, SLFN13, CXCL13, MYO1G, EEIG1, HMCN2, HES6, PFKFB2, ERI1, STK3, ALLC, NFKB1, NR3C2, CATSPERG, RHEX, DEF6, LMTK1, FZD10, CR1, ALOX5AP, GH2, GJC1, KIF1C, MAGI2, H1-3, GABRE, SVEP1, SLC28A1, OAS2, FMO5, ARHGAP30, SLC12A4, ANO10, TDRD12, SYT10, TG, KCNA2, AHNAK, CPED1, THSD7B, GNA14, IRX2, PIWIL1, SHC3, IL16, PDE3A, NIN, CD34, GRAMD4, SCNN1A, VAX2, DCAF12L1, SYTL3, GARIN1B, RANBP3L, SLC2A14, PAX6, CFAP61, TPRG1, VSIG10L2, MITF, XKR6, TENM1, TRPV3, MUC19, HLA-DOA, DCN, DKK2, FAM81B, LAG3, AXL, MGLL, EFHD1, SLC39A8, BMP6, DAAM2, SMIM19, HLA-DRA, TMEM176B, PIK3AP1, HTATIP2, FHL3, NRAP, NOTCH2NLA, RXRG, THEMIS, IL1R1, TYMP, DISP3, AGT, KLHL6, CNKSR2, LONRF3, OGFRL1, FBLN2, DOCK1, WIPI1, SLC15A5, SGCD, CBLN1, THBS4, COTL1, CAPN13, DCAF12L2, FAM3B, IRF1, PRKX, NR2F1, ZNF274, GRIK2, NTNG1, SCGB2A1, HR, SFMBT2, OAS1, HRH1, LGI2, PLEKHG1, SEMA4A, TBC1D31, LARGE1, H2AC16, GRIA1, CLNK, RNF152, H3C10, BAZ1A, RALYL, SPTLC3, GPC2, A4GALT, RRBP1, JPH3, NPAS3, MEI1, LRP8, PTPRD, SLITRK5, LRIG1, HCN1, NFIL3, GAS2L1, RETREG1, MPP4, ELAVL2, ARHGAP22, IRF9, BLM, CLIC2, ILDR1, TUBA1C, RIDA, SLC2A10, SATB2, CASP4, SLC26A4, CD7, HEPACAM2, C3AR1, RAB9A, GAPT, CH25H, RAB3IL1, PPM1K, RPP40, FCGR3A, NTRK2, COL16A1, ZNF560, CD48, TBL2, CDCP1, ACADS, ECHDC3, CA2, TOP2A, MAN1C1, KIRREL1, PCDH19, FAM237A, SIPA1, SNX33, UBASH3A, IL6R, FGD3, DKK1, TEAD4, LIFR, CYFIP2, DEPTOR, PRF1, CCNA2, COL9A3, SNAPC1, TRPM8, DNASE1L3, TRPM3, RASGRF1, CSGALNACT1, OTOGL, COX20, XAF1, EDNRB, SH3TC2, ALDH1A2, PLCG2, NEFM, FPR3, CFAP20DC, BCAT1, ADAMTS6, RAD51B, MGAT4C, LGALS1, PRAME, CXCL1, KBTBD8, TGDS, NT5DC2, PTGS1, PCDH8, CNKSR3, TNFRSF10C, CCR1, SLC5A9, CD3G, MPST, YIPF5, NKG7, FAM111A, SRPRB, GLMP, HAP1, TRIP6, BCAT2, KLF11, OSBPL3, CLSTN2, TPM2, CHST1, PCDHGB5, FAM53A, PRKCQ, PLEKHH2, KIAA0513, SYT16, ASTL, COL14A1, IBSP, TCF7, CD163L1, TMT1A, POTEG, COL6A3, MSC, MYO5B, TMEM273, IFIT2, CNTLN, TGFB1, TLL2, CORO2A, CAPN15, SECTM1, CT45A1, OAS3, SLPI, WDR25, FSIP2, IKZF1, SYNPO2, HOMER3, ANGPTL4, SSTR2, AOAH, EHD2, CCDC102B, TPH2, TRAT1, SNCAIP, SMAD6, ITPRIP, VCAN, PLAC8, ENOX2, CCER2, ULBP2, RCN3, RAB40C, PTH2R, HLA-E, TNFRSF19, KCNK10, FAAP24, GNLY, LMO4, TDRD1, GZMH, AMOT, EGFR, MSRB1, HPCAL1, TMEM38B, PIGA, ANKRD34A, HOXB6, KIF14, CALCRL, NETO2, ITGA1, STK32B, GPRC5B, IGF2BP1, ATP10A, TMEM51, FGF2, FOXP2, PADI2, TIGAR, OCLN, ISG20, IGSF6, MEDAG, BEND2, NALF2, DIO2, TTYH2, H2BC9, LPL, NINJ1, PLXDC1, RAB26, TMC2, KDELR3, PTPRZ1, TASL, WAS, VAMP1, SLCO1A2, SPON2, CENPF, PRKCB, CT45A10, GORAB, KCNQ1, RPH3A, CD44, UNC5A, TCF7L1, KCNIP1, HELB, ORAI1, CDKN2B, ACOXL, CACNA1E, ANKH, GYPC, CD72, RXFP1, LRRC25, SLITRK6, NPTX2, GZMA, PPFIA2, PROB1, CPS1, NFIB, KRT23, ACADL, GPM6B, CELSR1, ASB2, ARHGEF10, SFRP2, ADGRA2, PCK2, NRP1, MMD2, ITGAX, SPRY4, CPXM2, SLC35F2, ARL4C, SQOR, OASL, FAP, PLG, PENK, ILDR2, KCTD15

Column: 41467_2025_56821_MOESM3_ESM.xlsx-Supplementary_Data_9-Supplementary_Data_9_Average_reads_of_unvalidated_splicing_events_in_scRNA-seq
Genes (76): PQBP1, LTA4H, ERGIC3, MRPL9, ACAD8, HSF1, SLC25A23, STK25, DOCK9, SLC2A11, CAD, ABAT, KRIT1, DYNLRB2, DST, EPB41L3, DRC11, SGSM2, UNC45A, IFT27, TAMM41, TBC1D1, JAG2, SMARCC2, OBSL1, IL17RC, CDC42SE1, RTTN, CLSTN3, SORBS2, SEC31A, SMARCD3, ABCA5, NPIPA1, AP1AR, SLC17A9, SCRIB, AK9, PLD3, PILRB, GSTM2, EIF4G2, TOM1L1, LEPROT, ADCY4, ARMCX2, VWA5A, LYRM9, CTNND1, SCN1B, SUGP2, POP5, PACRGL, CFAP298, SLC15A4, SERGEF, PSMC3IP, C2CD5, RBM26, RHBDF2, CIRBP, PKP4, ARVCF, AP1G2, SERP2, UNC13D, SLC38A10, PHKG2, FAM193B, SOBP, ABI1, FMNL3, SNAP47, CEP43, CTNNB1, SPATA6L

Column: 41467_2025_56821_MOESM6_ESM.xlsx-Fig_2b-RCC2
Genes (238): EIF2S1, CDKN2A, ECH1, PUS7, SNRNP25, PPRC1, ARHGEF1, ANP32B, PCDH20, RBM38, DDX31, ZC3HAV1, FIP1L1, RRBP1, ZNF346, EIF4A1, SRPK3, PEG10, EZR, MRPS5, ZNF138, YTHDC1, LARP4, LUC7L3, TCF20, SRSF10, RRP1B, HNRNPM, CPEB2, MRPL42, IFIT2, KPNB1, SDAD1, NOL6, MOV10, TRA2B, NVL, LRP1, WDR77, IFIT5, NOVA2, PURB, ERH, RPN1, STAU1, RBMX, ADK, THOC7, TUBB, ADARB1, TRIM56, YWHAH, POP1, RPL22L1, CELF1, THOC6, PPIA, EXOSC10, CPEB1, ARF1, FLNB, CELF3, ZBTB11, FSCN1, DHX8, RPS19, MBNL1, HERC5, SORBS2, SF3B2, MARK2, AKAP1, RBFOX1, MYO5A, P4HB, HLA-A, RBM24, DBR1, ZYX, MRM1, NOL11, RSRC2, UTP6, RBM17, SRSF1, CDC42EP4, TRIM71, THUMPD1, MEX3C, GTPBP4, HK2, HNRNPU, PARP1, ROCK2, CCDC86, BCLAF1, FASN, RPS20, DHX36, HNRNPH3, SCG3, TFB2M, SYNCRIP, ZCCHC9, GNL3L, SFPQ, GEMIN7, MYBBP1A, MRPS21, GSPT2, POU5F1, MFAP1, HNRNPC, THOC3, CSNK1E, RPGR, PRPF40A, RTF1, DCN, WDR36, RIMS1, PURG, EIF1AX, RBMS2, PKN2, CELF2, PRKRA, SRP19, PABPC5, HNRNPL, SRSF4, HNRNPUL1, INTS6, SEC61A1, TAGLN2, KRT18, ELAVL3, FASTKD1, C4BPA, LUC7L2, RPL13, RNPC3, TXN, STRBP, TFRC, BICC1, GPATCH8, RBM20, MSI2, A1CF, HEXIM1, FNDC3B, DDX1, UBFD1, FYTTD1, EXOSC1, SEC23IP, ACIN1, RALYL, ASS1, ISG20L2, PHF6, PPP1CC, DDX18, PFN1, PABPC4, PTRH1, RRP12, PDIA3, RBM23, TTF2, HSPA1A, SPATS2, PNN, TCP1, JUN, DDX52, UBE2N, UBC, HDGF, MRPL40, DHX32, MAGOHB, HDLBP, HSD17B10, RBM45, TBL2, RBBP6, BZW2, ALDH18A1, SAMD4A, ALDH6A1, PPIG, TSLIG3A, HADHB, LSM14B, CIRSR, SF3A3, PPIB, TSEN54, MDN1, RBM22, SUPV3L1, TRNAU1AP, ZNFX1, TRMT6, ALG13, MRPS31, CNBP, HNRNPK, ZCCHC8, ACTN1, LARP1B, COL14A1, WDR6, RBMXL1, MYH9, LSG1, HNRNPA1, PPP2CA, MRPL41, CTNNA1, YWHAG, PLEC, FLNA, URB2, YBX2, ZNF598, HSPD1, CELF6, PARP12, SPATS2L, SNRNP48, NUCKS1, PTPN1, SRSF5, EIF5A2, ESRP1

Column: 41467_2025_56821_MOESM6_ESM.xlsx-Fig_4c-Unnamed_0
Genes (108): HLA-A, A1CF, TBL2, JUN, GTPBP4, CELF2, YTHDC1, DHX32, RALYL, MFAP1, HERC5, POU5F1, CCDC86, P4HB, GPATCH8, URB2, GEMIN7, ALDH18A1, ALG13, PKN2, RBMXL1, MRPS31, RBBP6, UTP6, ARHGEF1, MYBBP1A, SEC61A1, ADK, DHX8, NOVA2, TRIM56, DDX31, KRT18, CTNNA1, YBX2, RRP1B, MRM1, THOC7, HK2, CDC42EP4, IFIT2, HNRNPL, PPIG, PPIB, LSM14B, ZNF598, ZBTB11, TAGLN2, AKAP1, MOV10, ZYX, ALDH6A1, ZCCHC9, TSEN54, INTS6, DDX52, ACTN1, TXN, ASS1, EIF2S1, DDX18, HADHB, STRBP, GNL3L, FLNB, FASN, PHF6, NOL11, SORBS2, MRPL40, TFB2M, FSCN1, FIP1L1, ESRP1, SF3B2, LARP1B, THOC6, CSNK1E, PTPN1, COL14A1, RRBP1, RNPC3, RCC2, PDIA3, TCF20, DHX36, PPIA, STAU1, FASTKD1, RBM20, SRPK3, ZNFX1, EZR, TRMT6, LARP4, TCP1, MDN1, PABPC4, SUPV3L1, SRSF1, EIF4A1, PURG, DBR1, ECH1, FYTTD1, FLNA, SPATS2L, SDAD1

Column: 41467_2025_56821_MOESM6_ESM.xlsx-Fig_4m-gene
Genes (112): CARD19, NUCB2, ENAH, ACVR1, MRPL55, DCTN2, MPPE1, FAAP20, PPIP5K1, CLASP2, EPS15L1, PTBP2, RELCH, MFF, SCAMP4, PISD, PRPF39, ACTN1, ARAP1, PSAP, METTL26, GSN, LUC7L3, TBC1D1, ARHGEF11, NACA, DDR1, ARHGAP39, FBXO25, ARHGAP26, LETMD1, BIN1, RPS24, SYNE2, AMN1, WASHC2C, GNB1, ARHGAP17, PRR14, PRKAG1, MCF2L, MRPS31, ZNF875, ATP5PD, SIX5, PTPRS, EIF4E2, ZNF627, ARFGAP1, SYNGAP1, WASHC2A, CENPX, HSD11B1L, LSR, GLMP, SNAP25, GOLGA2, KHDRBS1, ZNF248, ADD3, OGA, AP1G2, FLOT2, EPB41L1, RFNG, CTNNA1, PACS2, VTI1A, TOM1L2, PIGX, ATG13, ST7, HACL1, GIT2, SNAP23, PSMG4, GTF3C1, CCDC112, SOS1, ASPH, ATP9B, APBB1, NCOR2, TMEM198, CLIP1, RAD23A, AIFM1, APP, TPM3, MAP3K7, MADD, NFE2L1, DENND1A, DCLK2, MDH1, ITGB3BP, RER1, RMP64, NCAM1, RBCK1, ARFGAP2, CFAP119, LIMCH1, PI4KB, MARK2, SIDT2, AKAP8L, CAMK2G, LRRC27, PAPOLA, SCYL2, DYNC1I2

Column: 41467_2025_56821_MOESM6_ESM.xlsx-FigS8-Unnamed_6
Genes (5): VTI1A, ARFGAP2, LSR, ENAH, ARFGAP1
